Paper: PMC11792254
Gene lists read by software from the paper's tables and supplementary files (Rummagene). Names were converted to human gene symbols, whatever the organism studied; row order is not kept.

Column: ddae169.nxml-Table_3-Unnamed_16
Genes (17): GNA12 TBX15 CCDC91 COL11A1 LMX1B SUPT3H C8orf34 PTHLH TBX4 SCUBE3 ASTN2 DIS3L2 PLEC RUNX2 LTBP1 SMAD3 SPAG17

Column: ddae169.nxml-Table_3-Unnamed_18
Genes (15): SPAG17 TBX4 TCP11 PLEC COL11A1 SUPT3H LTBP1 TBX15 KLHL42 LMX1B SMAD3 C8orf34 ASTN2 JAZF1 DIS3L2

Column: supp_tables_16_8_24_ddae169.xlsx-Supp_tab1_HSM1_COJO-Unnamed_6
Genes (40): BRD3 HES1 SUFU VGLL2 CLIC5 PIAS4 NPVF FTO MGMT INTU IRX3 WWOX FRS2 SSPN PAX1 RAC3 NDNF DDHD1 AMZ1 ASTN2 JAZF1 RP1L1 UBE2V2 KLHL42 TOX3 GYPA FGFR4 IRX1 MNAT1 CCDC91 CILP2 RSRC1 APCDD1 PCSK1 PLPP3 VSTM2B GDF5 C1D OSR1 SUPT3H

Column: supp_tables_16_8_24_ddae169.xlsx-Supp_tab2_HSM2_COJO-Unnamed_6
Genes (31): FGFR4 FAM204A GSC RUNX2 ADK ASTN2 HAPLN1 CDKN3 ISL1 MYADML2 WARS2 CEP162 RAD51B HHIP RSPO2 ATAD5 LEF1 TTC27 TRIB2 ETV4 SPAG17 AOC1 C8orf34 TMTC2 DYNC1I1 PRDM6 DOT1L TAB2 DIS3L2 KLHL42 GMDS

Column: supp_tables_16_8_24_ddae169.xlsx-Supp_tab_3_HSM3_COJO-Unnamed_6
Genes (37): SUPT3H GSC PAX1 SNAP47 SLCO4C1 PLEKHH3 KCNJ2 WNT4 COL11A1 ARSJ WNT9A DDHD1 UBE2L3 MGMT DCP1B NFATC1 CRISPLD1 BMP7 FRS2 EYA1 LRBA TBX4 BMP2 GLI3 MICOS10-NBL1 DNM3 CAPZB SOX5 ADAMTS7 HHIP EBF1 MN1 PLPP3 GYPA GLCCI1 FKBP6 PCM1

Column: supp_tables_16_8_24_ddae169.xlsx-Supp_tab_4_HSM4_COJO-Unnamed_6
Genes (36): KLHL42 EYA1 SMAD3 SUPT3H RNF130 CCDC91 ERG FGFR4 KCNJ2 POLR1F PKIA BMP2 SOX9 GSC GYPA SLC34A1 TBX4 ISL1 ROR2 DCBLD2 PCSK1 C8orf34 NTMT2 IRX6 CMSS1 BMP7 KCNJ15 RSRC1 SUFU DICER1 RFNG MGMT EPC1 LOXL4 PAX1 IRX1

Column: supp_tables_16_8_24_ddae169.xlsx-Supp_tab_6_HSM6_COJO-Unnamed_6
Genes (27): LRBA CYP19A1 CEP44 CCDC91 CACNA2D3 COL8A1 KLHL42 ERC2 KCNJ2 PPM1A AKR1C2 WWOX POLR1F DYSF SIPA1L1 ATP8A1 CDC5L ISL1 BMP2 RUNX2 HS3ST3A1 FRS2 RUNX1 NGEF AP3D1 UQCC1 IGF2BP2

Column: supp_tables_16_8_24_ddae169.xlsx-Supp_tab7_HSM7_COJO-Unnamed_6
Genes (10): FBN1 PLEC CCDC91 TBX15 APCDD1L EIF3E SMIM23 OSR1 HHIP EYA2

Column: supp_tables_16_8_24_ddae169.xlsx-Supp_tab_8_HSM8_COJO-Unnamed_6
Genes (38): TMEM74 LRBA GRK5 ROR2 EHBP1L1 DOT1L IRX6 FZD1 SUPT3H FBXL7 COL11A1 KLHL42 IRX1 SHISA2 DUSP10 BNC2 GMDS LIN28B EBF2 CREB5 CATSPER3 TEAD1 CACNA2D3 HNRNPA1 SLC10A2 ACTG1 LTBP1 CCDC80 ERC2 PDLIM5 HLCS INTU FTO YTHDC2 VGLL2 SLMAP TMTC2 GYPA

Column: supp_tables_16_8_24_ddae169.xlsx-Supp_tab_9_HSM9_COJO-Unnamed_6
Genes (13): NACA2 SLC29A1 ADAMTSL3 KLHL42 ETV4 ERC2 BCKDHB BMP2 SPAG17 CMSS1 COL11A1 TBX18 CCDC91

Column: supp_tables_16_8_24_ddae169.xlsx-Supp_tab_10_HSM10_COJO-Unnamed_6
Genes (24): TCP11 EML4 ISL1 TMTC2 BNC2 BMP2 SNED1 SMAD7 SCARF2 LMX1B EHBP1L1 ROR1 EPC1 FGFR4 OTUD4 LRBA POLR1F RASGRP3 CCDC91 ERC2 PKDCC FBXO8 GLI3 IRX1

Column: supp_tables_16_8_24_ddae169.xlsx-Supp_tab_11_known_hip_shap_SNPs-Unnamed_2
Genes (8): SOX9 CCDC91 ASTN2 HHIP RUNX1 IRX1 FGFR4 LRP5

Column: supp_tables_16_8_24_ddae169.xlsx-Supp_Tab_17_-_look_ups-Unnamed_2
Genes (44): RUNX2 CCDC91 AP3D1 TBX4 HHIP AMZ1 COL11A1 PKDCC KCNJ2 TBX15 WNT4 LTBP1 FRS2 EIF3E SLC34A1 TCP11 ISL1 ATAD5 ASTN2 GDF5 KLHL42 EYA1 RP1L1 POLR1F SMAD3 PLEC FGFR4 CYP19A1 WARS2 GYPA SPAG17 NGEF RFNG SUPT3H LMX1B GMDS PCSK1 TEAD1 C8orf34 BMP2 UBE2L3 UQCC1 ERG ERC2
